Paper: PMC9302965
Gene lists read by software from the paper's tables and supplementary files (Rummagene). Names were converted to human gene symbols, whatever the organism studied; row order is not kept.

Column: Table4.XLSX-Illumina_HINTATAC_Top40-Non_Redundant_TF
Caption: Click here for additional data file
Genes (23): BARHL2, BHLHE22, CUX1, ELF5, ESX1, EVX2, GBX2, HESX1, HNF1B, HOXA1, HOXA2, HOXC12, ID4, MSX2, NANOG, PDX1, RFX5, SNAI2, SP1, TBX5, VSX2, ZEB1, ZNF784

Column: Table5.XLSX-Illumina_TOBIAS_Top40-Non-Redundant_TF
Caption: Click here for additional data file
Genes (36): ASCL1, CSTA, CTCF, E2F4, ESRRA, ESRRB, ESRRG, FIGLA, ID4, KLF1, KLF12, KLF14, KLF16, KLF3, KLF4, KLF5, KLF6, KLF9, MESP1, NR2F2, NR4A1, NR5A2, RXRA, RXRG, SNAI1, SNAI2, SOX2, SP1, SP2, SP3, SP4, SP8, TBX5, TCF12, TCF4, ZEB1

Column: Table5.XLSX-BGI_TOBIAS_Top40-Non-Redundant_TF
Caption: Click here for additional data file
Genes (35): ASCL1, CSTA, CTCF, ESRRA, ESRRB, ESRRG, FIGLA, KLF1, KLF12, KLF14, KLF16, KLF3, KLF4, KLF5, KLF6, KLF9, MESP1, NANOG, NR2F2, NR4A1, NR5A2, RXRG, SNAI1, SNAI2, SOX2, SP1, SP2, SP3, SP4, SP8, TBX5, TCF12, TCF3, TCF4, ZEB1
